Paper: PMC8216629 (part 2 of 3)
Gene lists read by software from the paper's tables and supplementary files (Rummagene). Names were converted to human gene symbols, whatever the organism studied; row order is not kept.

Column: atv-41-2149-s002.xlsx-Table_IV-Unnamed_16
Genes (2447): AADAC AARS1 AARS2 AASDHPPT ABCC1 ABCC2 ABCC3 ABCC4 ABHD12 ABHD16A ABHD2 ABHD3 ABHD5 ABHD6 ABL1 ABL2 ACAA1 ACAA2 ACACA ACACB ACADM ACAT2 ACE ACE2 ACER1 ACER2 ACER3 ACIN1 ACKR5 ACMSD ACOT1 ACOT4 ACOT7 ACOT8 ACOT9 ACP1 ACP2 ACP3 ACP5 ACSBG1 ACSBG2 ACSL1 ACSL3 ACSL4 ACSL5 ACSL6 ACSS1 ACSS2 ACSS3 ACTA1 ACTB ACTC1 ACTG1 ACTG2 ACTN1 ACTN2 ACTN4 ACVR1 ACVR1B ACVR1C ACVR2A ACVR2B ADA ADA2 ADAM17 ADAT3 ADCY1 ADCY2 ADCY3 ADCY6 ADCY7 ADCY9 ADH1A ADH4 ADH7 ADI1 ADK ADM ADPGK ADRA1A ADRA1D ADRA2A ADRA2B ADRA2C ADRB1 ADRB2 ADRB3 ADSS1 ADSS2 AFDN AFMID AGPAT1 AGPAT2 AGPAT3 AGPAT4 AGPAT5 AGT AGTR1 AGTR2 AGXT AGXT2 AHCY AHCYL1 AHCYL2 AHR AHRR AICDA AIFM1 AIP AK1 AK4 AK5 AK7 AK8 AK9 AKAP1 AKAP10 AKAP11 AKAP12 AKAP13 AKAP17A AKAP3 AKAP4 AKAP5 AKAP6 AKAP7 AKAP8 AKAP9 AKR1A1 AKR1B10 AKR1B15 AKR1C3 AKR1C4 AKR1D1 AKR7A2 AKR7A3 AKT1 AKT1S1 AKT2 AKT3 ALAD ALDH16A1 ALDH18A1 ALDH1A1 ALDH1A2 ALDH1A3 ALDH1B1 ALDH1L1 ALDH1L2 ALDH2 ALDH3A1 ALDH3A2 ALDH3B1 ALDH3B2 ALDH4A1 ALDH5A1 ALDH6A1 ALDH7A1 ALDH8A1 ALDH9A1 ALDOA ALDOB ALDOC ALG1 ALG13 ALG14 ALG6 ALG8 ALOX12 ALOX12B ALOX15 ALOX15B ALOX5 ALOXE3 ALPL AMACR AMD1 AMHR2 ANGPT1 ANGPT2 ANGPT4 ANGPTL1 ANKRA2 ANPEP AOX1 APAF1 APC APEX1 APH1A APH1B APIP APLN APLNR APOA2 APOB APOBEC1 APOBEC2 APOBEC3A APOBEC3B APOBEC3F APOBEC3G APOBEC3H APOC2 APOC3 APOC4 APOD APOE APOF APOL1 APRT AQP10 AQP11 AQP2 AQP3 AQP4 AQP5 AQP6 AQP7 AQP8 AQP9 ARAF AREG ARG1 ARG2 ARHGDIB ARHGEF1 ARHGEF10 ARHGEF11 ARHGEF12 ARHGEF15 ARHGEF2 ARHGEF3 ARHGEF4 ARHGEF5 ARHGEF6 ARHGEF9 ARNT ARTN ASAH1 ASAH2 ASAH2B ASIC1 ASIC2 ASIC3 ASNS ATF2 ATM ATP1A1 ATP2A2 ATP2A3 AUH AXIN1 AZIN2 B3GAT1 B3GAT2 B3GAT3 B4GALT7 BAAT BACH1 BAD BAK1 BAX BBOX1 BCKDHA BCL2 BCL2A1 BCL2L1 BCL2L10 BCL2L11 BCL6 BCO1 BCO2 BDH2 BDKRB2 BDNF BET1L BHMT BHMT2 BID BIRC2 BIRC3 BIRC5 BIRC6 BLM BMP1 BMP10 BMP2 BMP3 BMP5 BMP6 BMP7 BMP8A BMP8B BMPR1A BMPR1B BMPR2 BORCS8-MEF2B BPGM BPNT1 BPNT2 BRAF BRCA1 BTC CA1 CA3 CABIN1 CACNA1A CACNA1B CACNA1C CACNA1D CACNA1E CACNA1G CACNA1H CACNA1I CACNA2D1 CACNA2D2 CACNA2D3 CACNA2D4 CACNB1 CACNB2 CACNB3 CACNB4 CACNG1 CACNG2 CACNG3 CACNG4 CACNG5 CACNG6 CACNG7 CACNG8 CAD CALCRL CALML5 CAMK1 CAMK1D CAMK1G CAMK2A CAMK2B CAMK2D CAMK2G CAMK4 CANT1 CAPN1 CAPN10 CAPN11 CAPN2 CAPN3 CAPN5 CAPN6 CAPN7 CAPN8 CAPN9 CAPNS1 CARS1 CARS2 CASK CASP1 CASP10 CASP12 CASP14 CASP2 CASP3 CASP5 CASP6 CASP7 CASP8 CASP9 CASQ1 CAT CAV1 CAV3 CBL CBR1 CCL11 CCL2 CCL5 CCN1 CCN2 CCNA1 CCNA2 CCND1 CCND3 CCNE1 CCNE2 CCR2 CCR3 CD19 CD28 CD36 CD40 CD40LG CD47 CD80 CD86 CDA CDADC1 CDC25A CDC25B CDC25C CDC34 CDC42 CDC6 CDIPT CDK1 CDK18 CDK2 CDK5R1 CDK6 CDK7 CDK8 CDKN1A CDKN1B CDKN2A CDO1 CDS1 CDS2 CDYL CEBPA CEBPB CEL CEPT1 CER1 CES1 CES3 CES4A CES5A CFH CFLAR CGN CHAC1 CHAC2 CHKA CHKB CHP1 CHPF CHPF2 CHPT1 CHRM1 CHRM2 CHRM3 CHRM5 CHRNA1 CHRNA10 CHRNA2 CHRNA3 CHRNA4 CHRNA6 CHRNA7 CHRNA9 CHRNB1 CHRNB2 CHRNB3 CHRNB4 CHRND CHRNE CHRNG CHST1 CHST10 CHST11 CHST13 CHST14 CHST15 CHST2 CHST3 CHST4 CHST5 CHST7 CHST9 CHSY1 CHSY3 CHUK CILP CISH CITED2 CKB CKM CKMT2 CLDN1 CLDN10 CLDN11 CLDN12 CLDN14 CLDN15 CLDN16 CLDN18 CLDN19 CLDN2 CLDN20 CLDN22 CLDN23 CLDN3 CLDN4 CLDN5 CLDN6 CLDN7 CLDN8 CLDN9 CLIC2 CLPP CLU CMA1 CMPK1 CMPK2 CNGA1 CNGA2 CNGA3 CNGB1 CNGB3 CNKSR3 CNR1 CNR2 COASY COL10A1 COL11A2 COL1A1 COL1A2 COL2A1 COL3A1 COL5A3 COPS5 COQ2 COQ3 COX10 CPOX CPS1 CPSF1 CPSF2 CPSF3 CPSF4 CPT1A CPT1C CRADD CRB3 CRCP CREB1 CREB3 CREB3L3 CREB3L4 CREB5 CREBBP CRIPTO CRK CRKL CRLS1 CRYAB CSAD CSF1 CSF2RA CSF2RB CSGALNACT1 CSGALNACT2 CSHL1 CSK CSNK1A1 CSNK1D CSNK2A1 CSNK2A2 CSNK2B CSTF1 CSTF2 CSTF3 CTF1 CTH CTNNA1 CTNNB1 CTPS1 CTSD CUL2 CUL3 CXCL12 CXCL8 CXCR4 CXCR5 CYB5A CYB5R3 CYCS CYP11A1 CYP11B1 CYP11B2 CYP17A1 CYP19A1 CYP1A1 CYP1A2 CYP1B1 CYP26A1 CYP26B1 CYP27A1 CYP27B1 CYP2B6 CYP2C18 CYP2C19 CYP2C8 CYP2C9 CYP2D6 CYP2F1 CYP2J2 CYP2R1 CYP2S1 CYP2U1 CYP3A4 CYP3A5 CYP3A7 CYP46A1 CYP4A11 CYP4A22 CYP4B1 CYP4F11 CYP4X1 CYP4Z1 CYP51A1 CYP7A1 CYP7B1 CYP8B1 DAG1 DAGLA DAGLB DAPK1 DARS1 DARS2 DAXX DBH DBT DCN DCT DDC DDHD2 DDT DDX3X DEGS2 DFFA DFFB DGAT1 DGAT2 DGAT2L6 DHCR24 DHCR7 DHDDS DHFR DHFR2 DHPS DHRS11 DHRS3 DHRS4 DHRS9 DHX9 DIABLO DIRAS3 DKC1 DKK1 DLAT DLD DLG4 DMD DMPK DNAJA1 DNAJA2 DNAJA3 DNAJA4 DNAJB1 DNAJB11 DNAJB12 DNAJB13 DNAJB14 DNAJB2 DNAJB4 DNAJB5 DNAJB6 DNAJB7 DNAJB8 DNAJB9 DNAJC11 DNAJC12 DNAJC13 DNAJC14 DNAJC15 DNAJC16 DNAJC19 DNAJC2 DNAJC21 DNAJC22 DNAJC24 DNAJC25 DNAJC27 DNAJC28 DNAJC3 DNAJC30 DNAJC4 DNAJC5 DNAJC5B DNAJC5G DNAJC6 DNAJC7 DNAJC8 DNAJC9 DNM2 DNTT DOCK1 DOHH DOK1 DOK2 DOK3 DOK4 DOK5 DOK6 DOK7 DOLK DOT1L DPAGT1 DPEP1 DPEP2 DPEP3 DPH5 DPH6 DPM1 DPM2 DPM3 DPYD DPYS DPYSL2 DSEL DTD2 DTYMK DUSP1 DUSP10 DUSP11 DUSP12 DUSP14 DUSP15 DUSP16 DUSP2 DUSP23 DUSP26 DUSP28 DUSP5 DUSP8 DUT DVL1 DYRK1A E2F1 EARS2 EBF1 EBP ECE1 ECHDC1 ECHS1 ECI1 ECI2 EDN1 EDNRA EDNRB EEF1AKMT1 EEF1AKMT2 EEF1AKMT3 EEF2 EGF EGFR EGLN1 EGLN2 EGLN3 EHHADH EHMT1 EIF1 EIF1AX EIF1AY EIF2AK2 EIF2AK3 EIF2B1 EIF2B4 EIF2B5 EIF2S1 EIF2S2 EIF2S3 EIF4E EIF5A ELAVL1 ELF1 ELF2 ELF3 ELF4 ELF5 ELK1 ELK3 ELOB ELOC ELOVL1 ELOVL2 ELOVL6 ELP1 ELSPBP1 ENC1 ENDOG ENO1 ENO2 ENO4 ENPP6 ENPP7 ENTPD1 ENTPD2 ENTPD3 ENTPD6 ENTPD7 ENTPD8 EP300 EPB41 EPHX1 EPHX2 EPO EPOR EPRS1 ERBB2 ERBB3 ERBB4 ERBIN EREG ERP29 ERRFI1 ESD ESR1 ESR2 ETNK1 ETNK2 ETS1 ETS2 ETV4 EXT1 EXT2 EXTL1 EXTL2 EXTL3 EYA4 F10 F11 F11R F12 F13A1 F13B F2 F2R F2RL2 F2RL3 F3 F5 F7 F8 F9 FAAH FAAH2 FADD FADS1 FADS2 FADS6 FAM20B FARSA FAS FASLG FBP1 FBP2 FCSK FDFT1 FECH FGA FGB FGF1 FGF10 FGF11 FGF12 FGF13 FGF14 FGF16 FGF17 FGF18 FGF19 FGF2 FGF20 FGF22 FGF23 FGF4 FGF5 FGF6 FGF7 FGF9 FGFR1 FGFR2 FGFR3 FGFR4 FGFRL1 FGG FICD FKBP5 FLAD1 FLT1 FLT4 FMO1 FMO2 FMO3 FMO4 FMO5 FNBP1 FNTB FOS FOSL1 FOXG1 FOXH1 FOXO1 FOXO3 FOXO4 FPGS FPGT FRS2 FTH1 FTL FTSJ1 FYN FZD1 FZD10 FZD2 FZD3 FZD4 FZD5 FZD6 FZD7 FZD8 FZD9 G6PC1 G6PC2 GAB1 GADL1 GALE GALK1 GALK2 GALM GALT GAPDH GAPDHS GART GAS2 GATA1 GATA2 GATA3 GATA4 GATA5 GATB GATM GBE1 GCDH GCH1 GCK GCLC GCLM GDE1 GDNF GDPD1 GFPT1 GFPT2 GFRA1 GFRA2 GFRA3 GFRA4 GFUS GGCT GGH GGPS1 GGT1 GGT5 GGT6 GGT7 GH1 GH2 GHR GK GK2 GK5 GLB1 GLB1L3 GLG1 GLRX GLS GLS2 GLUD1 GLUD2 GLUL GMDS GMPPB GMPS GNA11 GNA12 GNA13 GNA14 GNA15 GNAI1 GNAI2 GNAI3 GNAL GNAO1 GNAQ GNAS GNAT1 GNAZ GNB1 GNB2 GNB3 GNB4 GNB5 GNE GNG10 GNG11 GNG12 GNG13 GNG2 GNG3 GNG4 GNG5 GNG7 GNPDA1 GNPDA2 GNPNAT1 GOSR1 GOSR2 GOT1 GOT2 GPAM GPAT2 GPAT3 GPAT4 GPD1 GPD2 GPHN GPI GPLD1 GPR37 GPT GPT2 GPX1 GPX2 GPX3 GPX4 GPX5 GPX6 GPX7 GPX8 GRB10 GRB14 GRB2 GRB7 GRIP1 GRK2 GRK3 GRK4 GRK5 GRK6 GSK3A GSK3B GSR GSS GSTA1 GSTA2 GSTA3 GSTA4 GSTA5 GSTK1 GSTM1 GSTM2 GSTM4 GSTM5 GSTO1 GSTO2 GSTT1 GSTZ1 GUCY1A1 GUCY1A2 GUCY1B1 GUCY2C GUCY2D GUCY2F GYG1 GYG2 GYS1 GYS2 H2BW2 HAAO HACD1 HACD2 HACD3 HADH HADHA HADHB HAND1 HAND2 HARS1 HARS2 HBEGF HCK HDAC1 HDAC10 HDAC11 HDAC2 HDAC3 HDAC4 HDAC5 HDAC6 HDAC7 HDAC8 HDC HERPUD1 HGF HIF1A HIF1AN HIPK1 HK1 HK2 HK3 HLCS HMBS HMGCR HMGCS1 HMGCS2 HMOX1 HNF1A HNF4A HNRNPA1 HNRNPA2B1 HOXC9 HPGDS HPRT1 HRAS HS2ST1 HS3ST1 HS3ST2 HS3ST3A1 HS3ST3B1 HS3ST4 HS3ST5 HS3ST6 HS6ST1 HS6ST2 HS6ST3 HSCB HSD17B10 HSD17B11 HSD17B12 HSD17B13 HSD17B14 HSD17B2 HSD17B3 HSD17B4 HSD17B7 HSD17B8 HSD3B1 HSD3B2 HSD3B7 HSF1 HSP90AA1 HSP90AB1 HSP90B1 HSPA12A HSPA12B HSPA13 HSPA14 HSPA1L HSPA2 HSPA4 HSPA4L HSPA5 HSPA6 HSPA8 HSPA9 HSPB1 HSPB2 HSPB3 HSPB6 HSPB7 HSPB8 HSPD1 HSPE1 HSPG2 HSPH1 IARS1 IARS2 ICAM1 ICMT ICOS IDI1 IDI2 IDO2 IFNG IGBP1 IGF1 IGF1R IGF2 IGFALS IGFBP1 IGFBP2 IGFBP3 IGFBP4 IGFBP5 IGFBP6 IGSF5 IKBKB IKBKE IKBKG IL11 IL18 IL1A IL1B IL1RN IL2 IL2RA IL2RB IL2RG IL33 IL36A IL36B IL36G IL36RN IL37 IL38 IL6 IL6R IL6ST IL7 IL7R IMPA1 IMPA2 IMPDH1 INHA INHBA INHBB INHBC INPP1 INPP4A INPP4B INPP5A INPP5B INPP5D INPP5E INPP5F INPP5J INPP5K INPPL1 IP6K1 IP6K2 IP6K3 IPMK IPPK IRAK1 IRF7 IRS1 IRS2 ITGA2 ITGA2B ITGA3 ITGA4 ITGA5 ITGB1 ITGB2 ITGB3 ITPK1 ITPKA ITPKB ITPKC ITPR1 ITPR2 IVD IYD JAK1 JAK2 JAK3 JAM2 JAM3 JMJD7-PLA2G4B JUN JUNB JUND KARS1 KCNH2 KCNN1 KCNN2 KCNN3 KCNN4 KCNQ3 KDR KDSR KEAP1 KHK KIT KITLG KL KLF2 KLK10 KLK11 KLK12 KLK13 KLK14 KLK15 KLK2 KLK3 KLK4 KLK5 KLK6 KLK7 KLK9 KLKB1 KMO KNG1 KRAS KYNU L3HYPDH LARS2 LBR LCK LCLAT1 LCT LDHA LDHB LDHC LEF1 LIAS LIF LIMK1 LIMK2 LIPG LIPT1 LIPT2 LLGL1 LMNA LPA LPAR1 LPAR2 LPAR3 LPAR4 LPAR5 LPAR6 LPCAT1 LPCAT2 LPCAT3 LPCAT4 LPGAT1 LPIN1 LPIN2 LPIN3 LPL LRAT LRP1 LRP5 LRP6 LSS LTA LTC4S LYN LYZ MAF MAFF MAFG MAFK MAGI2 MAK MAOA MAOB MAP2K1 MAP2K2 MAP2K3 MAP2K4 MAP2K5 MAP2K6 MAP2K7 MAP3K1 MAP3K10 MAP3K11 MAP3K12 MAP3K13 MAP3K15 MAP3K2 MAP3K3 MAP3K4 MAP3K5 MAP3K6 MAP3K7 MAP3K8 MAP3K9 MAP4K1 MAP4K4 MAPDA MAPK1 MAPK10 MAPK11 MAPK12 MAPK13 MAPK14 MAPK15 MAPK3 MAPK4 MAPK6 MAPK7 MAPK8 MAPK9 MAPKAPK2 MAPKAPK3 MARK2 MARS2 MAT1A MAT2A MAT2B MAX MBOAT1 MBOAT2 MBOAT7 MC1R MCEE MCL1 MDH1 MDH1B MDH2 MDM2 MDP1 ME1 ME2 ME3 MEF2A MEF2B MEF2C MEF2D MET MGLL MGST1 MGST2 MGST3 MICAL1 MICAL2 MICAL3 MIF MINPP1 MIP MITF MLST8 MMP1 MMP10 MMP11 MMP13 MMP14 MMP15 MMP16 MMP17 MMP19 MMP2 MMP20 MMP21 MMP24 MMP25 MMP26 MMP27 MMP28 MMP3 MMP7 MMP8 MMP9 MMUT MOCOS MOCS2 MOCS3 MOGAT1 MOGAT3 MPDZ MPI MPPE1 MPRIP MRAS MRE11 MRI1 MRM2 MSMO1 MSR1 MTHFD1 MTHFD1L MTHFD2 MTHFD2L MTHFR MTHFS MTM1 MTMR1 MTMR14 MTMR2 MTMR3 MTMR4 MTMR6 MTMR7 MTMR8 MTMR9 MTOR MTR MVD MVK MYC MYH10 MYH11 MYH13 MYH14 MYH4 MYH6 MYH7 MYH7B MYH8 MYH9 MYL1 MYL10 MYL11 MYL12A MYL12B MYL2 MYL3 MYL4 MYL6 MYL6B MYL7 MYL9 MYLK MYLK3 NAA10 NAAA NADK NADK2 NADSYN1 NAGK NAIP NAMPT NANP NAPA NAPB NAPEPLD NAPG NARS1 NARS2 NBN NCK1 NCK2 NCOA1 NCOR2 NCSTN NDST1 NDST2 NDST3 NECTIN1 NECTIN2 NECTIN3 NEDD4 NEK2 NFATC1 NFATC4 NFE2L2 NFKB1 NFKB2 NFKBIA NFKBIB NFKBID NFKBIE NFS1 NGF NGFR NKX2-5 NME1 NME2 NME3 NME4 NME5 NME6 NME7 NMNAT1 NMNAT2 NMNAT3 NMRK2 NNT NODAL NOG NOS1 NOS2 NOS3 NOSTRIN NOTUM NOX4 NPPA NPPB NPR2 NPR3 NQO1 NQO2 NR1I2 NR1I3 NR3C2 NRAS NRG1 NRG2 NRG3 NRG4 NRIP1 NRP1 NRP2 NRTN NSDHL NSF NSUN4 NT5C NT5C1A NT5C1B NT5C2 NT5C3A NT5C3B NT5E NT5M NTF3 NTF4 NTRK1 NTRK2 NTRK3 NUDT1 NUDT11 NUDT12 NUDT14 NUDT15 NUDT16 NUDT18 NUDT2 NUDT3 NUDT4 NUDT5 NUDT9 NXN OAT OCLN OCRL ODC1 ODF1 ONECUT1 ORM1 ORM2 P2RY1 P2RY11 P2RY12 P2RY2 P2RY4 P2RY6 P4HB PABPC4 PADI2 PADI3 PAFAH1B1 PAFAH1B2 PAFAH1B3 PAH PAICS PAK1 PAK2 PAK3 PAK4 PAK5 PAK6 PALD1 PALM2AKAP2 PARD6A PARK7 PARP11 PARP12 PARP14 PARP15 PARP16 PARP2 PARP3 PARP4 PARP6 PARP8 PARP9 PARS2 PATJ PAWR PAX3 PAX5 PAX6 PCBD1 PCBD2 PCCA PCCB PCYOX1 PCYT1A PCYT1B PCYT2 PDCD1 PDE10A PDE11A PDE12 PDE1A PDE1B PDE1C PDE2A PDE3A PDE3B PDE4A PDE4B PDE4D PDE5A PDE6A PDE6B PDE6C PDE6D PDE6G PDE6H PDE7A PDE7B PDE8A PDE8B PDE9A PDGFA PDGFB PDGFC PDGFD PDGFRA PDGFRB PDHA1 PDHA2 PDHB PDIA3 PDLIM7 PDPK1 PDSS1 PDXP PFAS PGAM1 PGAM4 PGAM5 PGF PGK1 PGK2 PGM1 PGM2 PGM2L1 PGM3 PGM5 PGS1 PHGDH PHKA1 PHOSPHO1 PI4K2B PI4KA PI4KB PIAS4 PIGF PIK3AP1 PIK3C2A PIK3C2B PIK3C2G PIK3CA PIK3CB PIK3CD PIK3CG PIK3R1 PIK3R2 PIK3R3 PIK3R4 PIK3R5 PIK3R6 PIKFYVE PIM1 PINX1 PIP4K2A PIP4K2B PIP4K2C PIP4P1 PIP4P2 PIP5K1A PIP5K1B PIP5K1C PIP5KL1 PITX2 PKIA PKIB PKIG PKN1 PLA1A PLA2G10 PLA2G12A PLA2G12B PLA2G1B PLA2G2A PLA2G2C PLA2G2D PLA2G2E PLA2G2F PLA2G3 PLA2G4B PLA2G4C PLA2G4D PLA2G4F PLA2G5 PLA2G6 PLA2R1 PLAAT3 PLB1 PLBD1 PLCB1 PLCB2 PLCB3 PLCB4 PLCD1 PLCD3 PLCD4 PLCE1 PLCG1 PLCG2 PLCH1 PLCH2 PLCL1 PLCL2 PLCZ1 PLD1 PLD3 PLD4 PLD6 PLK1 PLN PLPP1 PLPP2 PLPP3 PLPP4 PLPP5 PLPP6 PLPP7 PLPPR2 PLPPR4 PMEPA1 PMM1 PMM2 PMVK PNLIP PNLIPRP1 PNLIPRP3 PNP PNPLA2 PNPLA3 PNPLA5 PNPLA8 PNPO POMC POMK PON1 POR PORCN PPARG PPARGC1A PPAT PPCDC PPCS PPFIA1 PPFIA2 PPFIA3 PPFIA4 PPFIBP2 PPIB PPIP5K1 PPIP5K2 PPM1H PPM1J PPM1K PPM1L PPME1 PPOX PPP1CA PPP1CB PPP1CC PPP1R10 PPP1R11 PPP1R12A PPP1R12B PPP1R12C PPP1R13B PPP1R14A PPP1R14B PPP1R14C PPP1R14D PPP1R16B PPP1R1A PPP1R1B PPP1R1C PPP1R3A PPP1R3C PPP1R3D PPP1R7 PPP1R8 PPP2CA PPP2CB PPP2R1A PPP2R1B PPP2R2A PPP2R2B PPP2R2C PPP2R2D PPP2R3A PPP2R3B PPP2R5A PPP2R5B PPP2R5C PPP2R5D PPP2R5E PPP3CA PPP3CB PPP3R1 PPP3R2 PPP4C PPP4R1 PPT1 PPTC7 PRDX6 PRKAA1 PRKAA2 PRKAB1 PRKAB2 PRKACA PRKACB PRKACG PRKAG1 PRKAG2 PRKAR1A PRKAR1B PRKAR2A PRKAR2B PRKCA PRKCB PRKCD PRKCE PRKCG PRKCH PRKCI PRKCQ PRKCZ PRKD1 PRKD3 PRKG1 PRKG2 PRKX PRL PRMT1 PRMT5 PRMT8 PROC PROK1 PROS1 PRP4K PRPS1 PRPS2 PRUNE1 PRXL2B PSAP PSAT1 PSEN1 PSEN2 PSENEN PSPH PSPN PSTK PTDSS2 PTEN PTGER2 PTGES PTGES2 PTGES3 PTGIS PTGR3 PTGS1 PTGS2 PTK2 PTK2B PTPA PTPMT1 PTPN1 PTPN11 PTPN12 PTPN13 PTPN2 PTPN20 PTPN22 PTPN23 PTPN6 PTPN7 PTPRC PTPRF PTPRH PTPRJ PTPRM PTPRN PTPRT PTS PXN PXYLP1 PYCR1 PYCR2 PYCR3 QPRT QRSL1 RAB13 RAC1 RAC2 RAC3 RAD54L RAF1 RALA RALB RAMP2 RAMP3 RAP1A RAP1B RAP1GAP RAP2A RAP2B RAPGEF1 RARS1 RASA1 RB1 RBP1 RBP2 RBP3 RBP4 RBP5 RBP7 RBX1 RCAN1 RCAN2 RCAN3 RDH10 RDH11 RDH12 RDH13 RDH14 RDH16 RDH5 RDH8 RECQL RECQL4 RELA REN RET RFK RGN RHOA RHOB RHOC RHOD RHOF RHOG RHOH RHOJ RHOQ RHOT1 RHOT2 RHOU RHOV RIPK1 RLBP1 RLN1 RLN2 RND2 RND3 RNF111 RNF41 RNGTT ROCK1 ROCK2 RPE65 RPS6KA1 RPS6KA2 RPS6KA3 RPS6KA4 RPS6KA5 RPS6KA6 RPS6KB1 RPS6KB2 RPS6KC1 RPTOR RRAS RRAS2 RRM1 RRM2 RRM2B RUNX1 RUNX2 RUNX3 RXFP1 RXRA RXRB RXRG RYR1 RYR3 S100A8 SAA4 SACS SAFB SARS2 SC5D SCAND1 SCARB1 SCD SCD5 SCNN1A SCNN1B SCNN1G SCP2 SDC1 SDC2 SDR16C5 SDR9C7 SDS SEC16A SELE SELENOI SELENOT SELP SELPLG SEPHS1 SEPHS2 SEPSECS SERPINA1 SERPINC1 SERPINE1 SET SFN SGK1 SGMS1 SGMS2 SGPP1 SGPP2 SH2D2A SHC1 SHC2 SHC3 SHE SHF SHMT1 SHMT2 SI SIRPA SKI SLC12A1 SLC12A2 SLC25A42 SLC27A1 SLC27A4 SLC27A5 SLC27A6 SLC2A1 SLC2A14 SLC2A2 SLC2A3 SLC2A4 SLC2A5 SLC2A8 SLC35A2 SLC4A10 SLC4A11 SLC4A5 SLC7A1 SLC8A1 SLC8A2 SLC8A3 SLC9A1 SLC9A2 SLC9A3 SLC9A5 SLC9A6 SLC9A8 SMAD1 SMAD2 SMAD3 SMAD4 SMAD5 SMAD6 SMAD7 SMAD9 SMARCA1 SMO SMPD1 SMPD3 SMPD4 SMPDL3A SMPDL3B SMS SMURF1 SMURF2 SNAP25 SNTA1 SNTB1 SNTB2 SNW1 SOCS1 SOCS2 SOCS3 SOCS4 SOCS5 SOCS6 SOD1 SOD3 SORCS1 SOS1 SOS2 SOX10 SP1 SPHK1 SPHK2 SPR SPRY1 SPRY2 SPTAN1 SPTLC1 SPTLC3 SPTSSA SPTSSB SQLE SQSTM1 SRA1 SRC SRD5A1 SRF SRM SSH3 STAT1 STAT3 STAT5A STIP1 STMN2 STX16 STX4 STYX STYXL1 SULT1A2 SULT1B1 SULT1C2 SULT1C4 SULT1E1 SULT2A1 SULT4A1 SUMO1 SYMPK SYNJ1 SYNJ2 TAB1 TANK TARS2 TARS3 TAT TBK1 TBP TBX5 TBXAS1 TCF3 TCF4 TCF7L1 TCF7L2 TDO2 TDP2 TEK TERF1 TERF2 TERF2IP TERT TFAP2A TFAP2B TFAP2C TFAP2D TFAP2E TFE3 TFPI TGFA TGFB1 TGFB2 TGFB3 TGFBR1 TGFBR2 TGFBR3 TGIF1 TH THBD THBS1 THEM4 THTPA TIAM1 TIE1 TIGAR TINF2 TIPARP TJP2 TJP3 TK1 TK2 TKFC TLR9 TLX2 TM7SF2 TMEFF2 TMLHE TNF TNFRSF10A TNFRSF10B TNFRSF11B TNFRSF12A TNFRSF14 TNFRSF1A TNFRSF1B TNFRSF21 TNFRSF25 TNFSF10 TNFSF12 TNFSF14 TNFSF15 TNIP1 TNKS TNKS2 TNS3 TP53 TPH1 TPH2 TPI1 TPK1 TPO TPP1 TPTE TPTE2 TRADD TRAF2 TRAF4 TRAF6 TRAP1 TRAT1 TREH TRIO TSEN15 TSEN2 TSEN34 TSEN54 TTK TTN TULP2 TXNDC12 TXNDC2 TXNRD1 TXNRD2 TYK2 TYMS TYR TYRP1 UAP1 UBAC2 UBE2A UBE2B UBE2C UBE2D1 UBE2D2 UBE2D3 UBE2D4 UBE2E1 UBE2E2 UBE2E3 UBE2F UBE2G1 UBE2G2 UBE2H UBE2I UBE2J1 UBE2J2 UBE2K UBE2L3 UBE2L6 UBE2M UBE2N UBE2O UBE2Q1 UBE2Q2 UBE2R2 UBE2S UBE2U UBE2V1 UBE2V2 UBE2W UBE2Z UCK1 UCK2 UCKL1 UFSP1 UFSP2 UGDH UGP2 UGT1A3 UGT1A4 UGT1A5 UGT1A6 UGT2A1 UGT2B10 UGT2B11 UGT2B15 UGT2B17 UGT2B28 UGT2B4 UGT2B7 UGT8 UMPS UPB1 UPP2 UPRT URAD UROD UROS USP14 UST UXS1 VAMP3 VARS1 VARS2 VASP VAV1 VCAM1 VCL VCP VDR VEGFA VEGFB VEGFC VEGFD VHL VTI1A VTI1B WARS1 WARS2 WBP11 WNT11 WNT3 XDH XIAP XRCC5 XRCC6 XYLT1 YAP1 YARS1 YARS2 YBX3 YKT6 YWHAB YWHAE YWHAG YWHAH YWHAQ YWHAZ ZC3HAV1 ZFYVE9 ZNF423
